Paper: PMC7736171
Source: Rummagene, which extracts columns of genes from supplementary tables. Genes are given as human symbols even where the study used another organism, and not in the table's order.

Column: v1.xml-Table_2-NCL_Type
Genes (6): CLN3 CLN5 CLN6 MFSD8 PPT1 TPP1
